Gene lists read by software from the paper's tables and supplementary files (Rummagene). Names were converted to human gene symbols, whatever the organism studied; row order is not kept.

Genes (7): CDC20 KAT2A LFNG MSH5 RAD51 SAC3D1 TTK
Column: sj-xlsx-1-jmh-10.1177_15579883251319125.xlsx-pleiotropy-symbol; sj-xlsx-2-jmh-10.1177_15579883251319125.xlsx-Steiger-symbol; sj-xlsx-3-jmh-10.1177_15579883251319125.xlsx-Supplementary_table_1-MR_res-Unnamed_0; sj-xlsx-4-jmh-10.1177_15579883251319125.xlsx-heterogeneity-symbol

Paper: PMC11920994
